Gene lists read by software from the paper's tables and supplementary files (Rummagene). Names were converted to human gene symbols, whatever the organism studied; row order is not kept.

Genes (30): AHSP, ALOX15, CILP, CRH, CST6, CXCL10, CXCL9, FMOD, GJB6, GNG11, HBA2, HBB, HEMGN, IGF2, IRF7, KLF5, MRPL11, MX1, PF4, PLA2G2A, PXMP4, RHD, RNF113A, SART1, SC5D, SCYL1, SFRP2, SLC47A1, TEKT2, TNNT2
Column: DM2019-3521746.nxml--Gene_symbol
Caption: were upregulated and 11 were downregulated. All 31 candidate prioritization DEGs are summarized in **Table 1**  31 candidate prioritization differentially expressed genes from the ToppGeneHBBPF4HBA2CST6SART1IGF2NOVKLF5IRF7MRPL11PLA2G2ASLC47A1MX1SCYL1CXCL10CXCL9TEKT2SFRP2SC5DHEMGNRNF113AGNG11TNNT2CRHGJB6AHSPFMODALOX15PXMP4CILPRHD

Paper: PMC6387694
